Paper: PMC5797242
Source: Rummagene, which extracts columns of genes from supplementary tables. Genes are given as human symbols even where the study used another organism, and not in the table's order.

Column: 41598_2018_Article_20649.nxml--Unnamed_0
Caption: that correlated with the microbiome composition were MIF, IL18, MIP1β, TNFα and IL1ra (Table **4**)  Output of the BIOENV rank-correlation procedureIL18IL2IL1raMIFIL5IL13RANTESTNFαMIP1β
Genes (6): CCL5, IL13, IL18, IL2, IL5, MIF
